Gene lists read by software from the paper's tables and supplementary files (Rummagene). Names were converted to human gene symbols, whatever the organism studied; row order is not kept.

Genes (7): GRIN2C, GRM2, SLC1A4, COMT, RELN, OPRM1, SOX10
Column: v1.xml-Table_3-Gene_symbol

Paper: PMC4302408
